Paper: PMC4749407
Source: Rummagene, which extracts columns of genes from supplementary tables. Genes are given as human symbols even where the study used another organism, and not in the table's order.

Column: v1.xml-Table_2-Gene_Symbol
Genes (5): CTSD, TFF1, EGFR, FOXA3, AR
